Gene lists read by software from the paper's tables and supplementary files (Rummagene). Names were converted to human gene symbols, whatever the organism studied; row order is not kept.

Genes (665): SPI1, LCK, F3, ETV1, THBS4, ADORA2B, IFNAR2, ADORA1, NOX1, CTNNB1, BCL6, C1QA, PPARGC1B, ITGA6, ATF3, CDKN1B, IL7R, PLAUR, NFE2L2, IFNA4, INS, NFYA, OSCAR, CDKN2A, IRF6, IGF1, FOXO1, VDR, IFNA5, IRF1, MYB, TRIM24, IFNAR1, SFTPD, NRF1, MAVS, EPO, PLA2G2D, H1-6, GFI1, IL18, ACLY, KMT2D, GPER1, DDX3X, IGFBP7, TCF3, HSF2, AGT, ADAM21, PKM, BMP2, WWOX, CTSB, HGF, STAT4, TNF, EP300, IL7, LIF, E2F1, IL21, IRF4, TGFA, RC3H1, MAP2K3, MAP3K1, SRSF2, GPX1, OSM, IL32, NOS2, IL15, ANGPT2, TF, CD5, MMP9, VHL, ECSIT, PSEN1, S1PR2, TGFBR2, GATA6, CD40, RIPK2, ERN1, JAK2, SERPINF1, EZR, SLC25A4, FCGR2A, TNFSF14, IL12B, IL6, LYL1, SRSF3, NLRX1, EIF4G2, CCL5, SHH, CASP8, BRCA1, TREM1, MYCL, LYN, SCGB1A1, POU2AF1, HDAC1, IL17A, IFNL1, SMAD3, TRAF3, EGLN1, TBK1, TP73, CREB3, CD69, CSF1, PARP14, PLK1, ICAM1, PF4, EGFR, NR4A1, SPINT2, HSPA9, MYCN, ADM, AREG, USP18, MAPKAPK2, RUNX2, ROCK2, CDK19, INSIG1, TNFSF12, CCR9, MMP1, IL6R, S100A9, APOA1, MDM4, PPRC1, PRKCQ, PIK3R1, TNFSF15, PBX1, BSG, FHIT, AKT2, ZBED2, CDH1, IL4, AQP1, IGF2, ANKRD17, TGFB1, MAPK14, PRKG1, LEP, PLA2R1, PGF, AGER, SOX7, BAX, BTNL2, JUN, SMAD1, CCL11, IL6ST, MOG, GLI1, MAPKAP1, PLA2G4A, CISH, MTPN, DACH1, IGFBP2, GDF2, RBL2, MMP2, RETN, CUL4B, CD3E, ELAVL1, NPC1, DCAF1, TEAD4, CD53, FUS, IL10RA, ELK1, SLC29A1, IKBKE, TLR9, PTPRJ, MAF, CLPP, HNRNPU, CD40LG, FGF7, APC, CST5, CHRNA7, PTEN, IKBKG, CRTC1, IL17F, IFNA8, FZD9, ZBTB7A, E2F3, P2RY4, VEGFA, CHUK, THRB, PRKCB, NFAT5, IL17RA, FOS, SELP, IL13RA2, NR4A3, MECP2, NFATC2, JUNB, IL9, STAT3, FGF2, NLRP3, SP3, CDH11, CD38, UPF1, PML, IFNB1, ROCK1, G6PD, PTGES, C5, E2F2, NOD2, ORMDL3, ERBB4, IFIH1, PLG, CXCL12, CD28, EP400, DUSP1, LCN2, PKNOX2, PRKCA, E2F6, TICAM1, IL5, SP1, HNRNPA2B1, IL27, STING1, TSLP, IL1B, IL31, SP110, IRF7, RAC1, CLEC12A, RTN4, IFNA16, METTL3, IKZF3, HRAS, GRP, ITGB1, VIM, IL2, TWIST1, HSPD1, TP53, PPP1R13L, RIGI, SENP1, SEL1L, HMGB1, INSR, PCYT1A, NRIP1, KL, MYC, CGAS, DNASE2, CDC73, KLF4, NPC2, TLR2, TBX2, RASSF5, MYD88, HNF4A, PTH, FBXO42, CCL2, PRL, CLDN7, F7, PFKFB3, IL33, PRKCD, CHD1, KNG1, SNAI2, NGF, PAX1, EGR1, CTSS, TAS1R3, ITGAV, SOCS6, XBP1, TNK1, EPHX2, NRG1, CD44, PITX2, HIF1A, TEK, RETNLB, ACKR2, IL12A, PRDM16, STAT5B, TNIP1, TCF4, TRAP1, HRG, TFRC, SGPP2, MXD1, MED1, EPAS1, CD14, HTT, ZEB1, MFN2, GADD45A, CLEC7A, IREB2, MBD2, STAT5A, PRKCE, S100A8, RELA, KDM5A, IRF9, KLF3, SMPD1, CIP2A, TIMP1, F2R, TGM2, SREBF1, COL18A1, FBXW7, CCL3, RET, ATG5, SNAI1, CX3CL1, SOCS1, PRKAR2B, IL1A, AHR, SASH1, MAP2K1, BID, IFNA21, ISG15, PARP9, MET, SAMHD1, GAPDH, ETV5, TANK, IKBKB, TNFSF10, KDM1A, TP63, REL, CBX5, ERG, NTRK2, TNFAIP3, BACH2, KLK5, PAX5, EZH2, KLF5, CREM, CEBPB, CSF1R, LEF1, KLF6, CDKN1A, CD24, KITLG, SMARCA4, CCN1, RELB, MAPK3, ALB, HLX, TREX1, SEMA7A, PTX3, TGFB2, IFNE, RUNX1, FOXM1, IFI16, IRF3, FOSL2, OPA1, SFN, ATP8A2, CSF3, ETS2, ETS1, FOXL2, LONP1, TRAF2, CFTR, ITK, RAF1, JAK1, CASR, CCND1, NFKB2, IL1R1, THPO, PROC, TLR3, STIM1, RND3, RIPK1, TSC2, IRF5, PDCD4, GFI1B, WBP2, GNA12, EBF1, IFNL2, BMP6, MAP2K4, SDCBP, HIF3A, TYROBP, DDIT3, RPS6KB1, OGT, PIM1, INHBA, LTB4R, MAPK9, EIF2AK3, SATB1, TRIM37, IL36A, NFKBIZ, NQO1, PGR, DDX5, OLR1, MAP3K14, HAVCR2, TET2, EIF4E, SLC13A1, IFNA14, CCNE1, JUND, CD274, STAT1, GDF15, CD300LF, SAFB, IL22, POU2F2, CTBP1, S100A4, H2AX, CRP, RACK1, MAP2K6, FOXD3, PPP2R5C, MTOR, F2, CHRNA3, RICTOR, ADAMTS18, PTGS2, CCR5, MAPK8, OGA, DDR1, SOCS3, NOTCH1, GRB2, NFE2L1, ARNT, NLRP12, IFNK, SERPINE1, ATR, EDNRA, SELPLG, TLR7, FAS, CXCL8, FOXP1, NCF1, NFKB1, EGR2, MIF, NGLY1, COMMD1, PAF1, NOTCH3, CSF2, ARHGAP21, FLI1, HCAR2, BRD4, TRB, CREBBP, ARNT2, IL13, MEOX2, ZFP36, FGFR1, TLR4, EGF, EHF, STAT2, DCN, FLT1, PTGER2, IFNG, MMP3, CCNK, NDRG1, BAK1, PARP1, ADA, S100A6, TRAF3IP2, PPARGC1A, SPARC, PTGER4, IL3, QKI, CXCL3, TNNI3, NCOA3, EBI3, WT1, TFEB, TNFSF11, HMOX1, CNOT7, F2RL1, SH3KBP1, PNPT1, SPHK1, IGF1R, IFNL4, SYVN1, HSF1, IL19, SRC, IL1RN, PIN1, BCL2, SMAD4, AR, IFNA6, IKZF2, IL11RA, NUPR1, SPP1, MAPK1, ALOX15, EIF2AK2, RPTOR, KDM8, CXCL2, STK11, GATA3, RHOA, SIRT1, TXNIP, ATF4, EREG, IFNL3, RPSA, ILK, MITF, GAST, SMARCB1, RHOB, DOCK8, RBL1, GNAI3, RGS2, MSC, ETV4, KRAS, BRD7, SAMSN1, NR3C1, TRAF6, TAB1, AURKB, NOX4, HDAC3, RPL22, NFKBIA, TNFSF13B, AKT1, ERBB3, APP, TRADD, TAF4, PLAU, MAX, APOE, ERBB2, FADD, IFNA7, NKX2-3, HOXA10, PRKD1, BMP7, F10, MAP3K8, ELL2, NCOR1, PLCE1, HDAC2, FGF13, ATM, HBEGF, POU5F1, PNPLA1, EDN1, FN1, PPARG, ANLN, IKZF1, MKI67, MARK2, RALA, IFNA10, COL1A1
Column: EXD-31-1373-s002.xlsx-Sheet1-Upstream_Regulator
Caption: and Th17‐associated factors (e.g. TNF, IFNG, IL1B and IL6; Figure 1B and C; Table **S4**)  Table S4 Predicted regulators upstream of differently expressed genes in keratinocyte‐enriched lesional skin  Click here for additional data file

Genes (1545): DAPK2, PHLDA3, ERC1, ANXA7, UBC, LY96, XDH, ATP5PB, WDR3, FOSL1, COLEC11, TLCD4, DNASE1L1, BDKRB1, IFI16, DCBLD1, ZBED2, ZNF829, GPR15LG, NOLC1, NAP1L4, ARL2, IFNAR2, HOMER3, SUV39H1, UGCG, REC8, LRRC8B, YDJC, SGTA, ZDHHC21, CYCS, SPAG5, STAT4, CCL28, ZDHHC15, PRSS22, HPRT1, DENND10, MYH14, RAI2, LRPAP1, CDH22, SACK1B, LONP1, CST3, S100A16, PRCC, PSMD6, CAPG, C1RL, DHRS9, RIN2, MRPL47, MED14, GKAP1, ALG1, SSPN, HSPBP1, LPCAT1, NXN, R3HCC1L, MYL12B, LRRC8E, DYNLT4, TRABD, FABP7, SAFB2, IDH3B, NKRF, SYNJ2, ARRDC1, ELP6, BCAR1, GADD45GIP1, PTGFRN, RPH3AL, PAK6, MRPS7, VANGL1, ETHE1, TOLLIP, SDHB, OGDH, PMEL, MUC15, DNMT1, CST7, DBT, LSG1, IDH2, SMYD2, GPR153, COL4A4, TPBG, LAMTOR2, PLAUR, MAFG, PKM, ZNF710, RPP25, LTBR, MSANTD3, DOHH, ISG20, MRPS16, AFAP1L2, CCDC25, MAP4K1, DUS3L, ARHGAP24, LRIG3, GNB2, SHC1, ZNF800, RANGRF, MRPL41, NXF1, PTPN2, MCM10, HNRNPU, CCL2, TGFBR3, FAAH2, MPI, NOP9, PPP1R15A, FBXL19, MRPL14, ILRUN, XBP1, NFKBIZ, LTB4R, COL27A1, XRN2, RAD54L, PPP1R36, TRAPPC3, KARS1, MTCH2, STX6, RRP15, GBP1, SPRR2A, WDFY4, TAPBP, CASP7, RCE1, STYK1, EHBP1L1, IRF6, KBTBD8, ARFIP2, ITPRID2, GRWD1, PRDM1, BHLHE40, SEC63, TPRKB, GPD1, JAK1, CXCL9, G6PD, EIF4E2, EIF4A3, FPR3, TWF2, MPHOSPH6, RRS1, METTL1, PBDC1, KIF9, TXNDC9, MINK1, BAX, TMEM39B, MRPS6, PDS5A, VASH1, SH3BGRL2, CXXC1, B4GALT1, PLAU, F11R, CACNB4, PRELID1, GPX1, OTUD1, TMC5, UHRF1, C1orf162, GALNT6, CCT8, FBLN5, TMOD3, PSTPIP2, MCM7, BIN3, APEH, CHTF8, FOXE1, TUFM, GRPEL1, BST2, SDF2L1, CD34, FPGS, HIF1A, HK1, DCAF13, HSD17B10, PGRMC2, DAZAP1, ZNF704, IRF4, CCDC167, TIMM50, PAQR4, PNP, TXN, TMEM160, PRDM2, IRF7, RGS10, PSMC2, FLNB, SPOCK2, B4GALT2, RAPH1, LMNB1, DTX3L, HNRNPF, TIGIT, PSMA5, HR, PSMA7, PCBP1, BATF, YARS1, PPARGC1B, CENPK, NXT1, MAPRE1, TIMP1, POLR2H, SCUBE2, WDR43, RGS3, RAD50, HMGCR, ALOX15, FTSJ3, ZNF366, PSMD2, RNF126, FBLN1, EFHD2, ITGAX, ANKEF1, HPSE, SET, FGD3, SQLE, CLDND2, SERPINB5, PPP2CA, TUBGCP2, NUP205, DYNC1H1, GTF2F1, NRG2, CCDC86, DARS1, CUL3, EGR1, DNAJB1, APLP2, SF1, LRRC59, DDX10, SLC4A11, RNF19A, ITPA, ATP6V1G1, PHKG2, ZNF853, LRR1, NPLOC4, GAN, S100A9, PML, NHLRC3, E2F4, SEMA3G, UTRN, LPAR2, NPEPPS, NUF2, IFIT3, CLSPN, RAB9B, HM13, NRP2, KRT14, TMT1A, MRPL21, NIPA1, ATP6V0B, EIF2B4, OTUD4, CYP4F22, KRT6C, BIRC3, DHX8, EZH2, SLC25A28, CISH, ST14, GATAD2A, TARS1, SERPINB4, SRP54, SLC16A1, DGAT1, HSD17B13, YIPF1, CDKN1C, NCLN, COG4, LITAF, PACSIN3, PGF, SLITRK6, PAOX, MAP2K3, TTLL5, LYPD1, ARPC5L, EXOC3, PSMD8, DCLRE1B, BACE2, PAFAH1B3, GALNT15, TXN2, H2AC13, IKBKE, MND1, MAT1A, AKIRIN2, ATP6V1B2, MORF4L1, DYNLT1, ADAM9, EXOSC4, GRAMD2A, STK32A, SCNN1D, CALM1, NMI, RAB10, BMAL2, HSD3B7, TPM4, PRKAR1B, PPP1R11, CD52, NOP10, SHKBP1, GALE, IL13RA2, CUX1, TTC21B, FJX1, GABRB3, DDX28, CXCR4, PAK1IP1, ARHGEF10, FAM50A, SLAMF1, PDK4, PDZD2, LIMCH1, CENPO, MARK3, AP3B1, CCND3, UTP6, ESPL1, TXNDC16, MAP3K11, POLR3G, CYTH1, C5orf46, CYP27B1, CDKN1A, SHB, LCA5, MRPS22, CMIP, PREX1, TBC1D19, PRR14, USB1, AIMP2, IL13RA1, XPOT, RNF144B, LAT2, SLC20A1, ZNF493, MMP9, SULF2, ZNF662, MACROH2A1, TRMT2A, SHF, HMGXB3, PNO1, MRPL32, WDR4, ARPC1B, WNK2, UBE2H, NOC2L, NTRK1, ATOSB, TEX30, GPR183, AUP1, TAP1, PPP5C, GANAB, CIP2A, PTPN1, MCL1, FAM13A, STAT3, INTU, FRMD8, EPHB4, IPO4, TMTC3, AP2A1, VAV1, DYNLL1, KANK4, SLTM, FSAF1, AAMP, KIF1C, CYP2S1, SERTAD1, UBA1, VGLL3, DNAJB11, SLC39A1, SCARA5, PRPF4, TMEM116, CSF2RB, CHST1, VDAC1, TRIM41, MFAP1, TUBB3, ARPC2, RTCB, LYPLAL1, ARPC5, MAP7D1, SRGAP3, CASP10, GTF2B, ICAM1, ZNF43, EPHX3, TOMM22, TTYH3, GRIP2, JARID2, CCL17, S100A7, PIP, PYGL, UCHL3, ZNF415, SVIP, PSMG1, RGS12, MCM5, AURKAIP1, FHL5, HPCAL1, ZNF598, TNFRSF10D, PRDX1, SLC26A5, BCL10, LPCAT3, SASS6, DPCD, IKZF3, TRIM22, AP3D1, SMU1, VSNL1, ADAT3, ITGAV, WDR19, MFN1, CDC42BPB, ARPC4, ZNFX1, AGR2, H3C3, EMP3, RNF168, PYCARD, ATG4D, THBS2, HERC6, HLA-E, BCR, IFITM1, SSU72, PDE6D, ASCC3, MT1M, ELOF1, NTMT1, FAM43A, FBXL3, DHRS3, MMRN1, NEXN, ZBTB17, AGGF1, DHX15, TNFRSF21, FGFBP1, E2F3, CARF, OXSR1, CCDC43, TTF2, GDPD3, BEX2, LYAR, H1-5, COMMD5, TYK2, NOP56, DENR, TPMT, SLC43A3, CHD7, ELK1, CD4, GINS3, ITGA3, TET1, SLC50A1, UQCC4, PNPO, MKNK1, EIF5A, CNFN, GOLGA7B, IDH3G, SULT1E1, FXYD5, PDE4A, SP100, RPF1, VEGFA, PMPCA, PHF11, FSCN1, SLC35E1, PVR, KIF5B, ACER2, PIK3C2G, NUP188, SLC16A14, NOP53, RBM19, CLEC2B, CISD1, CCDC74A, SMIM5, COASY, AK2, WDR1, AADACL2, MTSS1, PSMC6, KDM5B, MITD1, RFC4, IWS1, P2RY2, HSPA4L, BLOC1S2, CIAO2B, CDC42EP4, WDR76, RBM17, VMP1, MSN, AP1B1, EHD1, B3GNT5, ASPG, SHFL, CIB1, TAF12, LAMB3, DCTN5, ARPC3, SLX9, FANCD2, CPEB4, EFHD1, TACO1, TSFM, VSIG10L, KANSL1L, HK2, RAB5A, POLR1D, RAB17, EFNB1, SMOX, DHX32, PSMB10, CCNQ, MRPS9, DNA2, LTF, HSPA6, CMYA5, UBE2G1, PSMB2, KHK, UBE2K, ALG5, AHSA1, SPAG16, HAUS8, SYDE2, HNRNPC, ARFGAP1, PLK2, KCNJ15, RHOG, SLC25A37, RCOR1, ASCC1, CAVIN2, AKIP1, SLC5A5, PGK1, SRSF2, RAB7A, IFIH1, TNFSF14, APOBR, RIPK1, SAC3D1, RORA, SECTM1, ZNF770, CRTAP, DNAJA1, COX7B, AUNIP, PLEKHG6, PLCG2, TRUB2, POM121, ROBO1, PITPNB, ECE2, AGTR1, PLCB4, CA12, TDP2, ARAP2, DUSP12, BDKRB2, MAP7D2, TMEM88, FAM111B, CSNK2A1, LY6D, SLC25A25, NUCLEOLIN, ALDH5A1, SELPLG, RAB11FIP5, FAM32A, PPP1R9B, ZNF91, STOML1, IGSF3, XKR8, CBFB, SIAH2, GRHL1, TASOR2, HELZ2, HSPA12A, POGLUT2, F3, TIMELESS, IL20RA, COX5A, TWF1, CAMSAP1, STAT1, RRP1B, HNRNPAB, NELL2, CITED4, DNAJC8, EIF6, MTMR1, UBE3C, BLVRB, RABIF, KTN1, SPINDOC, CALML5, IGSF8, ZNF850, PSMD11, SKA2, RRM2, RECQL4, DPAGT1, SKP2, ZDHHC1, PRSS3, PTDSS2, DCTN2, SLC25A39, LRG1, CLTC, STRIP2, EEF2K, COTL1, ATXN2L, CDCP1, PLBD1, HBEGF, DSC2, SLITRK4, C19orf53, DDX23, TES, SURF2, EIF4G1, TNKS2, SLC22A15, CENPI, PLA2G2A, SPATA2L, C12orf56, TAF11, TPD52, VCP, SQOR, RNF213, CDKN2AIP, RBL1, HSPA9, PLOD3, DDX19A, GSDMD, SRPX2, CD274, DUSP7, PPRC1, TFG, ACIN1, PRPF19, CFAP251, STAP2, H2AC8, BCAP31, FERRY3, WNT7A, TANC1, SPIN4, BAZ2A, SACK1C, SH2D1A, SRA1, KRT16, DSG1, COX8A, HSD11B2, MXI1, NR1D1, H2AC16, STRIP1, NUP210, IPPK, INPP1, TIMM17A, MXD1, KRT5, IFT54, S100P, IFI30, NUDT22, CLPP, CSNK1A1, DDIT4, KYNU, PPM1G, E2F7, CHAF1B, C6orf62, CCT7, MOGS, PLD2, PLAG1, AP1M2, DDX5, IDE, MPDU1, AKR1B10, MRTO4, RBM28, YWHAG, CAPZA1, SMIM12, ARHGAP1, COXFA4L3, LCE3A, ACTN1, VKORC1, EHF, OAS3, TYMP, NFIX, GJB2, RABGGTA, NIP7, PCNA, SRM, ADRM1, AVEN, GAA, CYB561, OVOL1, TESPA1, PYDC1, LETM1, IDH3A, SMTN, DUSP14, PRSS8, BAZ1A, CNN2, TMPRSS4, SESN1, ITGB4, TXNL4A, METAP2, PSME2, PPP1CA, PER1, PSMC4, CDK5, SLC35B1, ITGA6, CDK18, CARD6, ECHDC1, PPP4C, DOCK10, ABCF2, PSMD13, UBE2A, MRPL52, NARF, BATF3, HDGF, DOK2, SS18L2, MAPKAPK2, HDAC1, GMPPB, POLR1C, CYP2W1, CIAPIN1, DENND1C, KRT6A, SUB1, ANKRD13D, EFCAB13, CDH1, DDX46, CD44, TMEM165, GBP2, EPHB2, MLX, DHX37, ID1, DDA1, HRCT1, ATXN3, HIVEP2, INHBB, ZC3H12D, TBX2, RPN1, ZDHHC5, UBR5, WFDC2, ATP5MF, USP18, MGAT5, NAPA, CDK11B, PTGES, HSPA4, ZNF429, CYRIB, TAP2, PIK3R1, TPST2, MCM6, ZYX, PLRG1, ADAR, FAN1, IFT43, OAS1, IL4R, TMEM183A, STAT2, APOBEC3F, TMEM117, NR2F6, TAF15, NIBAN2, FST, UBE2D3, TXNIP, FGF11, SLC4A1AP, SH3BGRL3, MX1, MIDN, TMEM98, AKIRIN1, ZNF573, COPE, SLC39A2, SLC25A43, NACC1, CYRIA, TNFRSF12A, HNRNPA2B1, EDEM1, LAD1, TBX6, SASH3, CPSF2, SRSF7, YIF1B, GNL3, PAIP2B, SAMD4B, UBALD2, MATCAP2, SIRT7, RAB1A, MESD, UBA6, TLL1, PARP12, DAXX, LASP1, GIPC1, MAB21L4, HS3ST3B1, SFXN5, SERPINB13, MSH6, SNRPD3, COBL, FGD6, CREG1, ORMDL2, TIMP4, MVP, CEP57L1, KCTD5, NDRG1, ABLIM1, TUBB6, PITPNA, CDK2AP2, TXNRD1, CDYL, CAPN1, MPP7, PFN1, LDHA, HIVEP3, IRAK4, HSPD1, PARP9, CYBA, DHTKD1, RIN3, CTDP1, MRPS5, C2CD2L, PPIB, EXT2, EDARADD, RBMS2, TOR1AIP2, TBX3, PPIF, CYFIP1, CLIP4, HYAL2, PCSK6, DPM2, CYBRD1, NOVA1, CALU, CHST12, MOXD1, SORBS1, DLAT, SMKR1, SLMAP, XAF1, GPATCH3, SLFN13, PDIA4, AMOTL1, NETO2, PRKAR2A, AQR, KANK2, METTL9, CYTIP, MRPS2, PRMT1, TSC22D3, PRDM4, NAA10, PRELP, S100A7A, DDX56, ITGAM, HCAR2, CDC42EP1, MCMBP, TBC1D24, XPO6, MRPS25, F12, FABP6, PTGS2, VCAM1, BUD23, CTSV, H2AC12, ENTREP1, S100A11, CGAS, LIMA1, CANT1, GZMB, BSG, CCR5, TIMP3, ABAT, ALDH3B2, ELOVL5, MRPL27, PRRC2C, PCSK5, PIM1, CRABP2, FABP5, SOCS3, YWHAB, URM1, MED16, LRRFIP1, PDZK1IP1, CREB3, SPTY2D1, RAB38, CTR9, HAUS1, SIPA1, BLM, CXCL3, CALR, S100A10, PPP2R2B, PTPRE, ZMYND19, WDR18, R3HDM4, GSTO1, PSME1, ARPC1A, FBLIM1, MEAF6, TNFAIP1, GPRIN1, AP2S1, PKP3, DLG5, TGFB1, ATAD3A, E2F8, TRIM44, ETF1, CYBC1, CTNNA1, SLC7A11, ABCC1, CCDC137, NUDT7, CCDC124, DPP4, CNOT11, KCNK13, ADAM19, COA3, AQP3, FMNL3, TUT7, HTT, SMC6, SPRR1A, BMS1, GABARAPL1, SEC61G, NFIC, PANK2, DNASE1L3, WSB2, SH2D3A, PLCB3, BCL3, TMEM11, SERBP1, ACP3, MPZL2, AIFM1, S100A1, SEC24D, H2AC11, ELL2, TFE3, SFN, MYO5A, CAP1, PACC1, RCC1, PSMB1, LAMTOR5, MMP12, POMP, COX6A1, SDR16C5, TBCB, APOL6, PARP3, ATP6V1D, PAF1, KLK7, ATXN7L3, CLTB, IFI6, HIGD1A, CDC25A, DGKZ, TRIB2, TK1, PIM3, NOSIP, HSPH1, TUBG1, SMG5, LPAR5, OSBPL2, ARHGEF1, GTF2H1, PDLIM1, EIF4E, SOCS1, LYPD3, EMC3, ORAI2, IFRD2, LSM10, TRIM21, CARD10, TJP2, HSPA14, GBP3, GSN, EBP, BTG3, CHUK, OPA3, CHMP4B, DBNDD1, ISG15, VRK2, ZNF793, PGM2, GMPR2, SCIN, ENKUR, CLN6, TCERG1, PLA2R1, ZBTB16, PEF1, ZBTB42, RASGRP1, VIT, MPHOSPH9, EDA, PALB2, LURAP1L, SEC14L2, SERPINB9, PSMC5, ZNF737, ZNF185, STRN3, GPS2, KRABD3, CSTA, RGS1, SRSF3, KLF3, RRP12, FDXR, RAC1, MICB, ATP6AP1, UTP14A, TPPP3, CCDC85A, GID8, MRPL12, EXOSC10, BTBD3, TELO2, DNAJA2, TMEM87B, C1QTNF1, MIX23, ADAMTS14, PIM2, DUOXA1, CHI3L2, NABP1, SPATA6, GLTP, PON3, MCM4, CARHSP1, FMNL1, PPIL1, CAPRIN1, NHERF1, JUP, TMEM47, SLC3A2, TCP1, BID, PSMA3, EDF1, BCCIP, YWHAE, LRIG1, HMGA1, TNIP1, FBLN2, CCR2, IL32, MSRB1, LCP2, TNS1, H3C11, RNASE4, TPI1, MEGF6, BYSL, NDUFS3, CCL1, SP110, IPO7, ATP13A2, REEP4, UBAC1, TRAF7, DIAPH1, MED27, PITX1, ANKFY1, GDE1, GNA15, BOK, BCKDK, DCTN6, CD69, CRELD2, SNAI3, ASL, TBX1, EIF3I, TRIM47, ZC3H11A, SHPK, RBMS3, S100A8, DNAJC25, DNAJB6, AKAP12, EXO1, ID4, CDH3, PCP4L1, LMNA, PLEKHO2, PHAF1, APOD, KDM5C, KNOP1, FAR2, YWHAH, IFI44, IL2RG, CCDC7, CLEC2A, HSPA8, APOL1, ATP6V1E1, SLC9A7, MELK, CLEC7A, GPR68, CXADR, PHLDB3, KIAA1328, CAVIN3, CCNE1, KCNK6, MAPK7, OTUB1, STARD7, PLIN3, PLLP, RIT1, RELB, SYNPO2, DUOX1, IL2RA, TXNDC17, DSG3, CTTN, POLR2A, DTL, NBEA, RHOB, ZWINT, CDC42, ANKRD22, MYO1C, PKIA, HIBCH, IFI27, FH, KIAA1217, ZSCAN29, THOC3, BRCA1, CCNF, ESRRA, DEDD2, CCDC88A, IRF9, UBXN8, ALDH3A2, MX2, H1-3, LGALS9, ALDH6A1, NFKBIB, MKKS, EXOC2, EED, HEPHL1, VAC14, RHOD, SPATA18, GFUS, DIP2B, ADCY3, DEPDC1B, TMEM63A, TRIM25, KNTC1, ZNF165, SRRD, TBC1D10A, SLC41A1, ATP6V1C2, PDP2, SGK1, NAA50, TP63, SEC23B, PLEKHA4, PDIA3, UTP3, CDKN2D, KLHDC7B, UROS, LAMP1, PLEKHH1, ASCC2, EXOSC8, EIF2S2, LTB4R2, REXO4, RAB1B, HMOX2, SH3GL1, MYO9B, RGS19, CTSD, MTIF2, TIMCC, HDAC2, HAPLN3, TMEM120B, FKBP4, IL13, DNAI7, CIMAP1B, CXCL2, MAP6D1, ACO2, AOPEP, CCDC88C, TFDP2, YES1, GSDMC, PHYHD1, IQGAP3, IFITM3, GLYR1, CDC45, TMC8, MYL12A, CTSC, MASTL, CCDC51, TRIM15, NUP62, TNFSF9, TIMM23, MAEA, SMG7, ATF4, ZNF564, POLG, CMTM7, EPSTI1, CCT5, AGPAT2, RRBP1, POLB, DRC12, PLEK2, LLGL2, PSMD3, OXR1, ARL4D, CHMP1A, CRY2, EIF2S1, CWH43, SH3BP1, MREG, ABHD3, ACTR3, WDR5, TPM3, GMFG, UBE2Z, UBE2F, ARSB, SCO2, PPP6R1, CCL18, CXCL11, NFKB1, DAPK3, NIPA2, TMEM102, UBB, IMMT, AREG, PRPF38B, CD2BP2, RNF187, NFKB2, EBF1, WAS, PSMA6, TRIB1, UFD1, TUB, TNFSF10, SNRPD1, GAS1, OSR2, TMEM40, DHRS13
Column: EXD-31-1373-s004.xlsx-Sheet3-Unnamed_0
Caption: the Benjamini and Hochberg (BH) method. Reported p‐values are the adjusted values (q‐values; Table **S2**)  Table S2 Differently expressed genes in keratinocyte‐enriched lesional skin  Click here for additional data file

Paper: PMC9545602
